Paper: PMC11342783 (part 2 of 2)
Gene lists read by software from the paper's tables and supplementary files (Rummagene). Names were converted to human gene symbols, whatever the organism studied; row order is not kept.

Column: mmc3.xlsx-protein-Unnamed_25
Genes (1875): CCDC6, USP8, GPAT3, MTHFD1L, CLTB, EMG1, ENO3, DNAJC10, KPNA2, AXL, HNRNPH3, ATP2A1, TRIM28, C1QBP, TRNT1, ABCB1, YWHAQ, UBR1, IDH1, EIF4G2, DLST, GPD2, PCNA, EIF3E, CNOT1, NOL6, THEM4, DDX3X, TMX1, SPP1, DHX36, TMED7, NCOA5, ATP2B4, RINL, EIF2B2, PLOD2, TRIM25, CCN1, TRIP13, ALDH18A1, TMEM165, CSTF1, LMAN2, RDH13, ACBD5, TMEM126A, BLVRA, NOC2L, HSPA14, GNL3, CHTF18, S100A7A, TEX10, LETM1, PDHA2, HSPG2, CLPP, FXR1, CLTC, CLPX, BICD2, LNPEP, CEP85L, NUP85, SEC11A, NUFIP2, GTPBP4, SUPT16H, RAB14, ADAR, GFM2, HMBS, ATL3, JUP, PTPN23, TGFB2, SCIN, GCLM, HAVCR1, HNRNPU, KRT23, CACYBP, DNPEP, ZNF638, PGLS, ANXA6, DSG2, UQCRFS1, HUWE1, GOSR2, CHERP, AGRN, TOP2A, MYO1E, ARHGAP1, USP7, USO1, ATP5MJ, YARS1, TCP1, LRWD1, SUPT5H, ANXA3, ERLEC1, TWF1, IQGAP1, OSTF1, TUBB4A, PPP1R12C, CRYAB, CGNL1, HNRNPH1, RPSA, RBM27, TIAL1, VAPA, ADD1, FABP3, CCDC51, KRT24, GANAB, NFIC, C3, HNRNPR, ABCD3, NARS1, CLTCL1, CTBP1, AARS1, PPP1CC, AOAH, ISOC1, SNX8, FLNA, PSME2, ANXA4, P4HA2, MIOS, HMMR, POLR3C, MSN, CTPS1, MYOF, SMG7, PRPF8, ANKFY1, CHD4, S100A4, ANP32B, PBK, CFAP53, SCAF8, GLG1, CAB39, LCLAT1, FTL, HP1BP3, TUBG2, ETFB, CRNN, HDAC2, STAM, SSR1, LARP1, ARL13B, KRT1, FDXR, TRIM24, STOM, UQCRC2, CDH2, AP3D1, AIFM1, CPSF1, VDAC3, EIF3C, ADNP, DHRS7, BTAF1, TOP2B, SNX1, RNGTT, EPRS1, PSMD12, PDHB, LNPK, CUL1, DHX9, ACADVL, PRMT5, RNF213, MCM5, ACOT8, RRBP1, ITPRID2, RAB2A, SLC25A11, PSMB6, KRT17, MPDU1, CETN3, ATP1A1, PPIE, THBS1, NAA50, RHEB, RBMS1, EPHA2, NRDC, PACS1, CD63, SMC4, CDC5L, TRIM33, MRPS9, CLIC1, TKT, RAB11B, RAB7A, IKBIP, CALD1, GNPAT, PNPT1, DENR, KRT7, BMAL2, CAPNS1, RPL15, PRKDC, SKIC3, WDR76, CAVIN1, SUN2, TOP1, KNOP1, KRT73, SURF4, SLC25A5, NHLRC2, SUPT6H, HEATR1, COG4, FUS, COPB1, ATP2B1, THYN1, GNAI1, LIMA1, HSPA5, HS1BP3, FKBP11, KRT14, CALR, POLDIP3, RRP12, SLC26A2, H1-2, ATP5F1C, COL5A1, RBM17, NXF1, MYO1B, HCFC1, LAMB1, PCM1, LMAN1, OPA1, EIF3D, ASRGL1, ATP6V1G1, PRRC1, SNX3, VRK1, NUP214, CAPZA1, AGPS, S100A14, UGDH, AGK, SSBP1, TUBB2A, TIMM44, EIF2S2, H2AX, IPO9, PSMB2, NCKAP1, CRABP1, LIG3, RANBP3, XPNPEP1, EIF6, MRI1, ERH, LPP, UPK1B, BID, TNRC6B, LARS1, UBAP2, PSMD5, DDX6, MCCC1, UBE2K, BTN1A1, LARS2, PDIA4, SPECC1, HPRT1, RIN1, DNAJC9, SH3GL1, MPO, NRBP1, DDX18, DPYSL2, FMR1, WDR36, RTCB, CD44, PLRG1, EEF1E1, TBCB, EPB41L5, SRPRB, BASP1, SUCLG2, EIF2S1, TXNRD1, NDUFS3, CSTA, KRT5, SNRPB2, ARPP19, STMN1, MGST1, SEC24A, CEP170, TXNDC5, ADD3, MAP4K4, PMPCA, TPX2, DST, AP3B1, EPB41L3, FMNL3, PSMD2, AKR1B1, GOLIM4, GEMIN5, PPP2CA, RPS21, SEPTIN7, PLS1, FN1, DUS3L, CAPG, KARS1, MAT2B, EIF3F, IMMT, OLFM4, PPIL1, PRXL2A, FARSB, PRICKLE2, SEPTIN11, VAMP7, TSNAX, SCNN1G, SLC2A3, PSMD13, FRA10AC1, SERPINB7, CD9, MOV10, TRUB2, DERA, CHD8, ADH5, WDR1, MACROH2A1, IDH2, PHLDB1, EIF5B, FLNB, THOC2, NUP155, CIAPIN1, MYADM, TAP1, HDLBP, MCM6, GOT1, CENPX, AHSA1, GLA, DNM2, PRAF2, DAZAP1, KIF20A, PSMB4, NPC1, CHKA, ZC3H7B, TXLNA, FAH, LGR6, SH3GLB2, PRKACB, CLASP1, SNRPD1, BAG2, NUDCD1, RO60, SRPRA, NASP, UMPS, DARS1, ATXN2L, DYNC1I2, CTSL, PSMA3, MRE11, PRPF6, CTTN, EHD4, GTF2I, ABCF1, MRPL16, GCN1, ATP6V1H, HSDL2, PNKP, DDX17, KRT9, RPS20, POLR2A, GPI, SSB, ATP5PB, ENO1, UFD1, BCLAF1, TGM2, ALDH1A1, KHDRBS1, ARHGAP29, CRBN, HDGFL2, PDCD6IP, LRRC47, NCAPH, METTL13, CTNNB1, NLE1, RPLP1, MRPS23, MRPL41, VCP, PPP1CA, COPS2, ALDH1B1, SAE1, MICAL3, REEP5, AKAP12, POR, ALDH4A1, PARVA, HACD3, TMED4, SEC61B, OSBPL3, GART, TARS2, AHCYL1, EHD2, RAI14, RAB3GAP1, CRYZ, HSPH1, TBL3, TNS3, MYBBP1A, FKBP15, CCT7, PPIA, ATP2A2, KANK2, COPA, NCBP1, PPP1R14B, SAFB2, OXSR1, SACM1L, CDH6, SLC7A5, DHX15, PLP2, PSMC5, DIRAS2, XRCC5, CSNK2A2, ZFYVE1, KRT10, MPRIP, PAFAH1B3, ACP1, CAD, SPTAN1, HNRNPA1, NDUFV2, CCAR2, DSC3, ACSL3, FLOT2, CYP27A1, VPS53, S100A9, PGRMC2, HTT, ORMDL2, TOM1, VARS1, NUP62, MAPK1, LGALS3, SF3B4, DCTN2, DNAAF5, LMNB2, NME1, PPA1, MTCH1, TFCP2, ALDH6A1, PGM1, ACTR2, RFC4, H2AC25, ZC3HAV1, IGF2BP1, SBSN, DNM1L, DSC2, FOXK1, UBA2, AKR1C3, PGK2, GNAI2, CLUH, MCM7, METAP1, CYC1, SQSTM1, MRPS2, SCRIB, PUM3, SEC14L5, SMARCA5, KLK5, ERGIC1, PKP1, TCAF1, ADSL, MGST3, SNRPA1, ECH1, TRIM23, PHGDH, CHMP2A, TPM2, LCN2, NCCRP1, DKC1, RUVBL1, FUBP3, FIS1, NT5C2, CTSZ, P4HB, ARF4, TSLIG3B, CORO1B, PTCD3, STOML2, WDR6, NCSTN, ELP3, STBD1, RRS1, IMPDH1, MALT1, PSME1, POLDIP2, DSTN, SF3B3, PDIA3, RBM8A, TPI1, PFN1, RPN1, PPFIBP1, SERPINB9, RACGAP1, SF3A3, PSMD7, H2BC5, CDC37, ANKRD50, PDE12, TMEM109, NMRAL1, GNS, RPN2, QDPR, NCBP2, ACSF3, LMNA, CIP2A, ADRM1, PPP1CB, SRGAP1, SLC27A1, RRM2B, TMED2, PATL1, NME2, PDS5B, YBX3, STRAP, MKI67, UGGT1, FKBP5, PSMG1, SULF2, PSMC2, LRRC59, DDX3Y, GLOD4, GRWD1, RPL35A, HSPA2, SEMG2, KIF5B, BIN1, EWSR1, THOC1, PPP3CB, CYP3A5, PTGR1, FXR2, SRP72, ATP13A1, TGM1, RHOB, RAB9A, STARD9, PPP6R3, UQCC1, URB1, TRIP12, RPS14, HSPA4, SBF1, NAP1L4, CLPTM1L, MYH9, LRRFIP2, EFHD2, SERPINB12, ESYT1, PLGRKT, ITIH2, DIP2B, TAGLN2, CEBPZ, PTGES2, ATP5MK, HNRNPL, PSMD14, MDH2, ARL1, KRT16, RAF1, SEC61A1, DHCR7, RPS19, SERPINI2, PSAP, PAPSS2, TOMM40, PSMD8, EIF2AK2, CLIP1, ENG, SF3B1, PDLIM5, ACAA2, SMC6, RRM1, A2M, TTLL12, TSG101, PCMT1, CPNE1, AP2M1, DSC1, RANGAP1, SUGT1, SAMHD1, SEC22B, GLS, TMCO1, STAT3, MTR, HK3, TBL1XR1, AK3, RPRD1B, MIB1, G3BP2, AGO2, NAXE, PUM1, IFIT3, APOB, PFDN2, LMCD1, SNRPN, BAX, ASAH1, XPO5, SLK, ELAVL1, PSMA2, RAB1B, CDC42, SBDS, KRT85, DBNL, IFI35, CNP, GSPT1, RPL22L1, DRG1, CEBPB, ATP1B1, RRP9, ANXA11, HSD17B10, OCIAD2, KIF1A, COA1, WBP11, BAG3, RAD23A, RBM44, ASPRV1, MYL6B, RPLP0, MTHFD2, SMC1A, CAPN1, PRELP, BCAP29, ATP5F1B, EFTUD2, RPL10A, BRIX1, SMCHD1, ACACB, DSEL, SERPINH1, GRN, WDR43, BZW2, DNAAF4, MYG1, TCEA1, GLO1, MTPAP, TOLLIP, STT3A, CSE1L, PPWD1, NOP14, NSFL1C, PROSER2, EZR, LAS1L, POLR2E, GMPR2, FSCN1, ARAP1, GGH, IFI16, RAP1A, KIF23, ATP5F1A, RNMT, SLC25A3, USP10, ZFR, SMC2, SRM, CTH, ALDH7A1, DAP3, TTC1, DLAT, TYMS, NUP35, AIP, NUDC, SLC75A1, PDCD4, RHOG, EEF1A1, MAT2A, MYL12B, NSUN2, TUBB6, IMPA1, GPS1, RPAP3, ABR, CMAS, SSR4, CNN3, GEMIN4, ATAD3A, ADSS2, PUM2, TM9SF4, ARIH1, ZW10, STK3, MRPS27, AGL, EEF1G, PDF, SRSF2, RSL24D1, DDX1, ATP6V1E1, YWHAZ, STUB1, SEC31A, MFAP1, CD2AP, RPL7L1, DDX23, MAP7D1, AFG3L2, APOD, TOR1AIP1, MED12, PRMT1, LUC7L, TBL2, PLEC, PABPC4, TTC5, LUC7L3, RAB5B, ZC2HC1A, F2RL1, ERCC6L, PICALM, ITGA3, PARP1, CRKL, PSMB1, PLD3, PTBP3, LTF, UTRN, CCT4, ZPR1, DNAJB12, TJP1, CYP51A1, DGKA, HDGF, UQCRC1, MACF1, SFN, GNAS, TAGLN, NUP160, TBC1D1, WDR91, ALDOC, AP2A1, AP1M1, VPS26A, SFXN3, TM9SF3, EIF4E, EIF4A2, NAMPT, HK1, PITPNB, RBM28, ADGRG1, DYNC1LI1, PDGFRA, PPAT, PSIP1, ARG1, H1-5, PDLIM4, FARSA, ARFGAP2, G6PD, FLII, CAV1, LUC7L2, ITPA, WWTR1, CCT6A, COX16, SERPINB6, VAPB, H1-1, MTUS1, APRT, PABPC1, NUP93, EAPP, NDUFA13, RCC2, UBA1, RRAS2, TCERG1, KPNA6, PTPA, NELFE, DHX40, TOMM70, DPM1, HNRNPUL1, ARL8B, FKBP10, TFB1M, DYNLL2, TRMT1, PDE3A, DUSP3, CFDP1, PUS7, PYM1, PRPF40A, DSP, HIP1, KRT15, NAPRT, PPOX, NUDT1, IDH3B, CAPN2, DDX39A, G3BP1, CLEC2B, ERMP1, HNRNPD, PPP2R1A, UBA3, KRT77, DCD, UPF1, SEC16A, HSD17B4, ACAT1, LCP1, UBE2M, PURB, ARFGEF2, SERPINA12, PAFAH1B1, RAB6A, RABEPK, NMT1, PEPD, MOGS, CSRP1, VPS37B, MAVS, TIMM23, PSMC3, GFPT1, UCK2, CXADR, XPOT, TLN1, TFRC, SEMA3C, NF1, GPX8, ALB, TES, HLTF, TMPRSS11E, PFKP, ARF5, PIGR, NOL11, BSG, SEC13, SHMT2, LYAR, LRRC8C, PSME3, RAN, PSMA7, EDC4, WFS1, UAP1, TCOF1, KRT78, CXCR6, RAB5A, LARP4, NDUFAF4, CBR4, RPL27, SEC23IP, GPX1, FKBP4, PPA2, PAX8, NSF, CD2BP2, HSPA8, NIPSNAP2, HSPB1, SLC3A2, RBM4B, ACAD9, MBOAT7, ZNF512, QNG1, OXA1L, NDUFA9, SND1, A2ML1, TAMM41, HIBADH, ASNS, SHMT1, CENPV, ERLIN2, PDXDC1, ZNF207, TBC1D2, RPS6, RPS8, ANXA5, ARHGEF2, ATP6V1A, AASDHPPT, YTHDF2, VTA1, POLR2B, ILK, CYRIB, BCAP31, DHFR, USP4, WDHD1, HSPA9, DSG1, KRAS, ANXA7, PDLIM7, RBPMS, NAA15, PYCR3, KIFC1, ABHD14A-ACY1, DDX5, GRPEL1, VASP, ATP6V1B2, SRBD1, AHNAK, FH, MCCC2, PAK2, NCEH1, SAMM50, DDX24, MPST, CSTF2T, TUFM, VCAN, YTHDF3, CISD1, PCK2, CPT1A, YARS2, SAFB, DHX29, AP1B1, ANXA1, USP5, HADHB, PTPN1, RFC5, VDAC2, PPM1G, PLPP1, HSP90B1, PTPMT1, FBXO3, DRAP1, TRA2B, MYO1C, PRPS2, IFT140, SLC25A22, MRRF, SF3B2, ATG5, KRT2, MAP2K2, AK2, PSMB5, AFAP1L1, CS, ST13, DPYSL3, ANKMY2, CBX5, UTP23, EEF1D, NOP56, COPB2, MPHOSPH9, PXN, PSMA6, CCT8, DNAJA1, PRDX1, METTL1, BOP1, XRCC6, STIM1, LIMCH1, DTYMK, TNPO3, ACOT7, ITGAV, CP, SNRNP200, KRR1, DPYS, OSBPL8, CRIM1, NHP2, SLC4A2, CAPZB, HNRNPA0, GPNMB, AKR1A1, SUPV3L1, BANF1, APOBEC3G, EIF3G, SAMD4B, YWHAG, CHORDC1, GALNT6, CASP14, CRYBG3, NONO, SNRPD3, EIF4G1, GET4, VMP1, BST1, ETFA, DIS3, SUN1, DICER1, SRP54, EIF3K, MRM1, DOP1A, MAGED2, ARL6IP5, MTDH, MLEC, PSMC6, TRMT61A, DCAF1, UBR5, EIF2B5, SEC23A, DERL1, SCYL1, SERBP1, ACADM, CCT3, PC, MGME1, TRAP1, CDC42BPB, CYB5B, CANX, NAA35, H1-4, CHAF1A, DNAJB1, VIM, FAF1, EIF3B, RAE1, KNTC1, BICC1, YWHAE, NUP54, STAU1, HADHA, KPNB1, ZNF311, PPP4C, DDB1, MAGT1, NDRG1, FBXO22, TMPO, METAP2, PIP4K2C, TSR1, PSMC4, PYGL, AAK1, PRDX4, PRDX2, ACADS, TRMT2A, SPTBN1, ABCA13, DNAJB6, MARCKS, IK, HMGA1, HSP90AB1, FLOT1, M6PR, GOT2, RAB5C, RCC1, PARD6B, CLPTM1, TNPO1, GLRX3, REDIC1, PECAM1, ESYT2, LASP1, QARS1, NUDT21, CCT5, A1BG, GDI1, SPR, HNF1B, PURA, IGF2BP2, DDX54, VPS35, RACK1, RTRAF, HTRA1, KPNA3, ACTR10, RPS7, GFM1, GDF15, TMEM43, PSMA5, PELO, S100A6, MUC15, ALYREF, GDI2, BLM, UBAP2L, IARS1, PES1, KIF2C, KRT3, ARHGEF18, DDX42, CARS1, SNX2, PFKL, TIGAR, PEDS1-UBE2V1, SEPTIN9, KHSRP, RAB3D, ERO1A, ERP29, ACTL6A, SEC24C, APIP, SPAG9, PIPOX, GET3, PTPN11, LSM12, COX4I1, CKAP5, CCNK, EDF1, BPNT1, SNRPD2, MRPL15, MAPRE1, KRT75, NAE1, UCHL5, BRI3BP, BAZ1A, RALA, SMARCA1, COTL1, RILPL1, PLAA, PLIN3, DDX56, NDUFS2, RALY, RARS1, SUCLG1, SLC25A24, ERP44, FAM120A, KTN1, WARS1, PTK2, HNRNPK, VKORC1L1, SCN2A, RELA, GOLT1B, TUBA4A, TPD52L2, MRPL11, ZC3H15, APP, EIF2A, NCAPG, FAM50A, RBM10, TMEM205, HNRNPM, CTNNA1, AIFM2, DHX30, PAAF1, INF2, PSMA4, NANS, PELP1, LAP3, NAA10, MFGE8, LSS, PLOD3, SNX6, EIF3A, ORC4, TUBA1A, PGAM5, EMC2, PGP, RHPN2, LDAH, ACLY, ALAD, HGS, PDIA6, NELFB, IDE, LTA4H, SF3A2, DDOST, TOMM22, LRRC40, MVP, ARPC5, ARPC4, GRSF1, FTSJ3, NCLN, PPL, CHMP4B, HEXIM1, AP2B1, CAT, AZGP1, CCT2, NNT, NDUFV1, H1-10, CHMP1A, RPL10L, HELZ, APAF1, RRP15, ABI1, KRT80, NGRN, EEF2, PSMB7, ALDH3A2, RPLP2, U2SURP, SPTLC2, IGF2BP3, COX5B, HSD17B12, DOCK9, KIF2A, MT-CO1, USP9X, PPIF, EHD1, THUMPD1, PDLIM1, SF1, C11orf58, HOXD9, GSN, SDHB, POLRMT, AIMP2, RBM19, CYFIP1, BCAR1, HAT1, MFN1, RAB21, MIS18A, SRI, TUBB4B, TMX3, SNRNP70, RPS3A, ACTN4, COMMD9, SNRNP40, PTER, MIF, ATP6V1C1, SOD2, SFPQ, U2AF2, CDC73, IPO7, GTPBP1, HNRNPDL, AIMP1, ME2, TARS1, SERPINB2, SSRP1, FHL2, SART1, NUMA1, MRM3, DBN1, CYCS, ARL3, DDX27, LGALS1, PHC2, PRKCSH, ALDOA, PFAS, ECM1, NUDT5, CTNND1, PAF1, DHX8, COPG1, RBM12B, MRPS35, POLD1, RDX, PGD, PRPF31, DNAJC5, PUS1, WDR12, XRN2, ILF3, GMPPB, UTP18, MTREX, SDF2L1, NCAPD2, MCM3, SYAP1, SNX4, SRSF7, PCBP1, NIBAN2, FLNC, HYOU1, GFUS, PLCG1, PREP, MAP2K3, ITGB2, OTUB1, PRKAR1A, KMT2D, ASL, GOLPH3, PRDX5, ACOT9, DZIP1, HSPA4L, MCAT, ACOX1, DYNC1H1, ERC2, ECPAS, PSMD1, CALU, NEDD4, GPC4, FASTKD4, ZYX, EFL1, PSMD3, ZBED1, ITGB1, GMPPA, VAT1, MAP1B, PRKAR2B, ACTN1, BNC1, SKP1, UBR2, SRSF1, PTGFRN, AHCY, RRP1B, PRRC2B, WTAP, USP15, PRKCI, PGM2, TRIM47, CSK, MRPL37, KIF3C, LMNB1, SRP68, SERPINB10, COPZ1, MAP4, ARF3, EEA1, P4HA1, KRT12, DNAJC7, YME1L1, HNRNPC, SCP2, PRDX6, H2AZ2, KRT34, TSFM, PSMD6, MRPL4, MTAP, DYNC1LI2, FASN, NEMF, PGRMC1, DDX39B, HMGB2, KIF3A, RBM25, DDX10, MRPL39, PON2, FNBP1, IDH3A, NOLC1, S100A8, HKDC1, RIF1, COPS4, OAT, SERPINE1, UQCRB, TAF15, UBR4, TMED10, LGMN, SLC25A10, PSAT1, COLGALT1, IPO4, ACTR1A, LAMP1, MTHFD1, RFC2, TRIP10, YWHAB, PDLIM2, MSH2, UBE2H, PAFAH1B2, GNB2, CDH17, TTYH3, MDH1, DPP7, TPR, FKBP8, NAT10, RUVBL2, PSMD11, SMAD3, MKRN1, RNH1, RAB8A, PPP2R2A, NQO1, KCTD3, F2, OCIAD1, LRP1, USP14, WASHC4, KCTD12, DNMT1, DLD, DPP3, PPP1R12A, PREPL, PPP2R5D, EIF1AX, MTA1, YAP1, EXOSC10, NOP58, MYO9B, LDLR, DIAPH1, MCM4, DECR1, LSM14A, ACIN1, GALK1, SDK1, CPSF6, EIF4A1, FER1L5, SORBS1, NPEPPS, ELAC2, GBA1, CALM1, MRPL54, EIF2B4, CDK2, CLNS1A, RFC1, GMPS, APOE, NIFK, ATXN10, CHMP6, CYP2S1, PREB, IARS2, CNDP2, RAB10, XPO1, SLC4A7, ZER1, NUP50, FUBP1, FAF2, CDSN, EIF2B3, PALLD, SPAG1, TSPOAP1, YBX1, BLVRB, RSL1D1, KLHL20, ISYNA1, BLMH, PDCD2, ESD, USP11, DPP9, RPS16, UBA6, FTO, LAMC1, NXN, ACO2, HMOX1, TRIM21, USP16, RPL7, PYGB, CNOT12, ECI2, RPS13, THRAP3, SLIRP, XDH, TALDO1, MCM2, SPCS3, PDS5A, EIF5, FGFR3, MGST2, POLR2C, VCL, SLC16A1, TMTC3, RANBP2, EIF3M, SCAMP3, HSPBP1, SDC4, NAP1L1, SRSF3, PHB2, PLEKHA5, CPAP, TFAM, SLC25A13, PRKAG1, RAB18, ARPC2, NOB1, IPO5, STX10, RPA1, CUTA, FARP1, ADAM10, BCKDK, STIP1, PDCD11, XPNPEP3, ARHGEF1, SPTLC1, GAPVD1, ACO1, GNA11, SCAMP2, NDUFS1, UBQLN2, CKAP4, CLOCK, MYH10, SEPTIN2, EHHADH, PUF60, AP2A2, BAZ1B, CCDC22, MRPL48, CPNE3, TMED5, SNW1, EML4, ARCN1, GARS1, RER1, B4GALNT1, ACTR3, SNRPA, PSPH, BTF3L4, QKI, RPS15, LUZP1, MINK1, SLC25A6, GOLM1, CSDE1, MYO18A, MARS1, SRRT, PHLDA2, FADS3, API5, NDUFB10, EPS15L1, SEPTIN10, RDH11, GSS, TP53I3, PRPF19, MYEF2, MSH6, OGA, CBR1, EIF3I, NSDHL, ZNF326, DNAJC13, PRDX3, COPE, EIF3J, CAST, CAND1, STK25, PTBP1, DHX38, ANP32E, ACAA1, NPLOC4, AP1G1, PFKM, OLA1, YWHAH, EPS8L2, SEPTIN8, RC3H1, LOXL2, ACTA1, TUBB, ARHGDIA, PLIN2, OGDH, MMS19, RPS3, ENDOG, GRHPR, SLTM, H1-0, LONP1, LAMP2, HSD17B2, PITRM1, SMC3, HM13, SNU13, EMD, HARS1, STT3B, GSTP1, PTRH2, CAPRIN1, MEMO1, CDK6, MRPL12, NOP2, SF3A1, TMED9
